Paper: PMC9995187
Gene lists read by software from the paper's tables and supplementary files (Rummagene). Names were converted to human gene symbols, whatever the organism studied; row order is not kept.

Column: CIN2023-8162325.nxml--Unnamed_0
Caption: shape, and length. A total of 10 features were considered and is summarized in **Table 3**  Feature listF1F2F3F4F5F6F7F8F9F10
Genes (8): F10, F9, ATP5PF, F5, F3, F8, F7, F2
